Paper: PMC5355296
Source: Rummagene, which extracts columns of genes from supplementary tables. Genes are given as human symbols even where the study used another organism, and not in the table's order.

Column: oncotarget-08-11692.nxml--Gene_Symbol
Caption: 10-4 %. All of them were up-regulated (the increase from untreated cells ranged from **2**)  ONC differentially expressed genes in OVCAR-8 cell lineATF3TXNIPNEURL3ZNF750HIST1H2ACDHRS2NPPB
Genes (7): TXNIP, NPPB, NEURL3, DHRS2, H2AC6, ATF3, ZNF750
